Paper: PMC5403975
Source: Rummagene, which extracts columns of genes from supplementary tables. Genes are given as human symbols even where the study used another organism, and not in the table's order.

Column: main.nxml--Gene_name
Caption: was performed on several genes of interest to validate the RNA sequencing data. Primers (**Table 4**)  qPCR Primer ListLGR5CCND1C-MYCREG1bIL1BCOL2A1NAT8IL22FMO1
Genes (92): ABCC6, ABCG8, AQP7, ASAH2, ATP13A4, B4GALNT2, BTNL3, CA7, CDHR5, CEL, CFAP65, CLDN23, CLEC4F, CLIC5, COL2A1, CUBN, CXCL5, CYP3A4, CYP4F2, CYSRT1, DAB1, DCSTAMP, DPEP1, ENPP3, ENPP7, ENTPD8, ERICH4, ESPN, F7, FADS6, FMO1, FOLH1, FOSL1, FRMD1, GGT1, GPR15LG, KCNH6, KHK, LRRC19, MAMDC4, MCOLN3, MEP1B, MRO, MS4A8, MYO7A, NAALADL1, NAT8, NNMT, NR1H4, OSBP2, PDZD7, PDZK1, PGC, PKIB, PNLIPRP2, PRKG2, PRLR, RAB17, RNF224, RORC, SFRP5, SHBG, SLC13A1, SLC16A10, SLC19A3, SLC23A1, SLC26A2, SLC26A3, SLC28A1, SLC28A2, SLC2A2, SLC30A2, SLC34A3, SLC3A1, SLC52A1, SLC5A12, SLC5A9, SLC6A4, SLC7A9, SMIM24, SMLR1, SOAT2, SULT1C2, SULT2A1, TFEC, TMEM236, TMIGD1, TREH, TRPM6, TYRP1, UNC93A, UPK3A

Column: main.nxml--Ensembl_gene_ID
Caption: was performed on several genes of interest to validate the RNA sequencing data. Primers (**Table 4**)  qPCR Primer ListLGR5CCND1C-MYCREG1bIL1BCOL2A1NAT8IL22FMO1
Genes (94): ABCC6, ABCG8, AQP7, ASAH2, ATP13A4, B4GALNT2, BTNL3, CA7, CDHR5, CEL, CFAP65, CLDN23, CLEC4F, CLIC5, COL2A1, CUBN, CXCL5, CYP3A4, CYP4F2, CYSRT1, DAB1, DCSTAMP, DPEP1, ENPP3, ENPP7, ENTPD8, ERICH4, ESPN, F7, FADS6, FMO1, FOLH1, FOSL1, FRMD1, GGT1, GPR15LG, KCNH6, KHK, LRRC19, MAMDC4, MCOLN3, MEP1B, MRO, MS4A8, MYO7A, NAALADL1, NAT8, NNMT, NR1H4, OSBP2, PDZD7, PDZK1, PGC, PKIB, PNLIPRP2, PRKG2, PRLR, PRODH, RAB17, RNF224, RORC, SFRP5, SHBG, SLC13A1, SLC16A10, SLC19A3, SLC23A1, SLC26A2, SLC26A3, SLC28A1, SLC28A2, SLC2A2, SLC30A2, SLC34A3, SLC3A1, SLC52A1, SLC5A12, SLC5A9, SLC6A4, SLC7A9, SMIM24, SMLR1, SOAT2, SP8, SULT1C2, SULT2A1, TFEC, TMEM236, TMIGD1, TREH, TRPM6, TYRP1, UNC93A, UPK3A

Column: main.nxml--Gene
Caption: was performed on several genes of interest to validate the RNA sequencing data. Primers (**Table 4**)  qPCR Primer ListLGR5CCND1C-MYCREG1bIL1BCOL2A1NAT8IL22FMO1
Genes (7): CCND1, COL2A1, FMO1, IL1B, IL22, LGR5, NAT8
